Paper: PMC3375064
Source: Rummagene, which extracts columns of genes from supplementary tables. Genes are given as human symbols even where the study used another organism, and not in the table's order.

Column: jmedgenet-2012-100819.nxml--Unnamed_12
Caption: each trio (table 1) resulted in an average coverage at captured regions of 71x (**table 2**)  Exome sequencing quality and summary of rare homozygous and de novo variantsEFTUD2NGLY1SMAD4EFEMP1TCFAHNRNPU, SMAD1SCN2A
Genes (5): EFEMP1, EFTUD2, NGLY1, SCN2A, SMAD4
